Gene lists read by software from the paper's tables and supplementary files (Rummagene). Names were converted to human gene symbols, whatever the organism studied; row order is not kept.

Genes (20): PDZRN4 JCHAIN CPA4 APCDD1L NR1D1 GRIK2 SLC4A11 PDE11A IGLL1 DERL3 MZB1 NKD2 PAPPA TMEM130 SDC1 GSDMA IGLL5 POU2AF1 DNAH17 SH3TC1
Column: KADI_10_1918863.nxml--Gene_Symbol
Caption: on an ABI Prism 7900 system. The primers of real-time PCR are shown in (**Table 1**)  Top 20 significantly differentially expressed mRNAsDERL3IGLL1POU2AF1MZB1NR1D1CPA4DNAH17SDC1JCHAINGSDMANKD2TMEM130PAPPAGRIK2APCDD1LSH3TC1PDE11ASLC4A11IGLL5PDZRN4

Paper: PMC8115553
